Gene lists read by software from the paper's tables and supplementary files (Rummagene). Names were converted to human gene symbols, whatever the organism studied; row order is not kept.

Genes (1089): A2M, AARD, AASS, ABCB9, ABHD3, ABITRAM, ACBD7, ACSS1, ADAM10, ADAM17, ADAM23, ADAMTS14, ADAMTS15, ADAMTS16, ADAMTS17, ADAMTS3, ADAMTS8, ADAMTSL3, ADCK5, ADCY6, ADGRA3, ADGRL3, ADGRV1, ADIPOR2, ADISSP, ADRA1B, AFF2, AFF3, AGPAT1, AKAP5, AKIRIN1, AKNA, ALDH1L1, ALDH7A1, ALG11, ALG6, ALOX5AP, ALS2, AMH, AMMECR1L, AMN1, ANGPT1, ANKH, ANKRD26, ANKRD44, ANO3, ANP32E, AOC2, AOPEP, AP3D1, APLP2, APOD, APOLD1, APPL1, ARF5, ARFGEF1, ARHGAP28, ARHGEF3, ARID2, ARID4B, ARL10, ARL5A, ARL6IP6, ARMC1, ARNT, ARNT2, ARPC5, ARPIN, ARPIN-AP3S2, ARRDC4, ASPH, ASPM, ASPRV1, ATG10, ATP1B1, ATP2A3, ATP6V1C1, B3GALT6, B4GALNT1, B4GALT4, B4GALT6, B4GAT1, BAALC, BACE2, BBX, BCL6B, BCLAF3, BCO2, BHLHE41, BICC1, BICD2, BMP4, BRI3BP, BRINP1, BTNL9, C11orf96, C12orf60, C15orf61, C1QTNF3, C5orf15, C5orf46, C6orf15, C9orf72, CA5A, CA8, CAAP1, CACNA1G, CACNA2D1, CADM4, CAMSAP2, CASD1, CASP14, CASP7, CAT, CAVIN2, CC2D1B, CCDC117, CCDC179, CCDC181, CCDC183, CCDC80, CCDC82, CCL24, CCM2L, CCNE1, CCNG2, CCR1, CCR6, CD180, CD200, CD34, CD46, CD96, CD99L2, CDC25B, CDC50A, CDCA3, CDH11, CDH12, CDIN1, CDK10, CDK14, CDK15, CDKN1C, CELF6, CEMIP2, CENPC, CENPE, CENPF, CENPU, CEP295, CEP350, CEP55, CEP63, CEP83, CERK, CHAF1B, CHIC2, CHRDL1, CHRM3, CHRNA5, CHST2, CHST5, CHST6, CHSY3, CIC, CKAP4, CKS1B, CLCN2, CLDND1, CLEC3A, CLIC5, CLPTM1L, CLSTN1, CLVS1, CMKLR1, CMTM1, CMTM7, CNEP1R1, CNKSR1, CNN3, CNPY4, CNTN3, CNTROB, COASY, COBLL1, COL10A1, COL14A1, COL22A1, COL4A1, COL6A3, COLEC12, COLGALT1, COQ8A, CPEB4, CPED1, CRACDL, CRELD1, CRIP2, CRISPLD1, CRYAA, CRYBA4, CRYBB1, CRYL1, CSGALNACT1, CSPP1, CTLA4, CTNND2, CTSK, CTSO, CTSV, CTSZ, CXCL14, CYB561A3, CYFIP2, CYRIB, CYS1, DAB2IP, DCLK2, DDX4, DENND11, DEPDC1, DEPTOR, DEUP1, DHFR2, DIP2C, DIPK1A, DIPK2A, DIRAS3, DKK2, DKK3, DLG3, DMXL1, DNAI1, DNAJB9, DNAJC25, DNAJC25-GNG10, DNM2, DNMT1, DNMT3L, DOC2B, DOCK8, DPEP2, DPEP3, DPY19L1, DQX1, DRD1, DRG2, DSC2, DSG2, DUSP15, DUSP6, DYNC1I1, E2F3, E2F5, EBAG9, EBF1, ECE1, EDC4, EDEM1, EDEM3, EDIL3, EEIG2, EFNA2, EGFL8, EGR1, EGR2, EHF, EID2B, ELL2, EMB, EMILIN1, EML5, EMP1, ENC1, ENDOD1, ENOPH1, ENPP1, ENPP2, ENPP4, EPC2, EPHB3, ERBB3, ERFE, ERN1, ERO1A, ERVMER34-1, ETFBKMT, EXTL3, F13A1, FABP7, FAF2, FAM110C, FAM111B, FAM135B, FAM171B, FAM20C, FAM217B, FAM227A, FAM76A, FAM8A1, FAT3, FBN1, FBN2, FBXO32, FCRL4, FGF1, FGF9, FGFR2, FGFR4, FGGY, FKTN, FLRT2, FLRT3, FMN1, FMNL2, FN1, FNBP1L, FNDC3B, FOXD1, FOXF2, FOXP2, FRA10AC1, FREM2, FRS2, FSCN3, FST, FTCD, FZD6, FZD7, GABRB2, GABRR1, GALC, GALNT4, GARRE1, GAS1, GASK1B, GCC1, GDF7, GEN1, GFPT2, GGT5, GHR, GINS4, GIPC1, GJA1, GLB1, GLCE, GLMN, GLRX, GLS, GLTP, GM2A, GMPR, GNG10, GNG7, GOLGA8M, GOLIM4, GORASP1, GPAA1, GPC1, GPC4, GPD1L, GPM6B, GPR137C, GPR18, GPR183, GPR45, GPR55, GPRIN3, GRIN2B, GSN, GTF2F2, GTPBP1, GUCY1B1, GXYLT1, GYPB, H2AC6, H2BC11, H2BC21, H2BC4, H3C4, H4C8, HADH, HAGH, HAND2, HAPLN1, HAPLN3, HAS2, HBEGF, HDAC8, HDAC9, HDHD2, HELLS, HEMK2, HERC3, HES6, HEXB, HHAT, HHIP, HIPK1, HMCN1, HMGN1, HMGN2, HMGN5, HMX2, HNRNPLL, HOMER1, HOOK3, HORMAD1, HOXA10, HOXA3, HOXA7, HOXA9, HOXC11, HS2ST1, HS6ST2, HSD17B3, HSDL1, HSPA12B, HSPA5, HSPB6, HTR2A, HUNK, IFIT1, IFT80, IGFBP2, IGFBP5, IGFBP7, IGFL4, IGSF10, IGSF11, IGSF6, IKBIP, IKZF1, IL11RA, IL17D, IL17RD, IL6ST, ILKAP, INO80C, INPP4B, INSIG2, IPO11, IQCJ, IQCK, IQGAP2, IQGAP3, IREB2, ISM1, ISOC1, ITFG1, ITGA1, ITGA10, ITGA11, ITGA4, ITGA6, ITGA8, ITGAV, ITGB1, ITGB3, ITGB5, ITGB7, ITGB8, IVNS1ABP, JAM2, JAM3, JMJD8, JMY, KANK1, KANK4, KAT2B, KCNAB3, KCNIP1, KCNK1, KCNK10, KCTD12, KCTD21, KCTD9, KHDRBS3, KIAA0319, KIAA0753, KIAA1210, KIF14, KIF20A, KIF5C, KIRREL3, KLHDC3, KLHL2, KLHL8, KLK4, KLRK1, KNL1, KNTC1, KRT14, LAG3, LAMA3, LAMA4, LATS2, LBR, LCLAT1, LEF1, LEFTY1, LEPR, LEPROT, LGR4, LHFPL2, LIAT1, LIG4, LIN28B, LIN9, LIPE, LMBRD2, LMCD1, LMNB1, LMO7, LMOD1, LOXL1, LOXL4, LPGAT1, LPL, LRATD1, LRATD2, LRIG3, LRMDA, LRP12, LRRC3, LRRC32, LRRN1, LSMEM2, LTBP1, LTBP2, LTBP3, LUM, LXN, LZTR1, MAD2L1, MAFA, MAML3, MAN1A1, MAN2A2, MANEA, MAOB, MAP2K1, MAP3K21, MAP4, MAPK9, MARCHF6, MATN3, MBD5, MBLAC2, MBNL1, MBNL3, MBTPS2, MCC, MEF2A, MEI1, MEIOC, MEIS1, MFAP5, MFSD2A, MGAM2, MGAT3, MGAT4A, MGAT4B, MGP, MIA, MMGT1, MMP13, MMP15, MNMIP1, MOAP1, MORC3, MRFAP1L1, MRPS25, MSH5, MSRB3, MST1, MTMR12, MTX3, MUC15, MXD3, MYB, MYCL, MYEOV, MYH14, MYL4, MYO10, MYOCD, MZT1, N4BP2, NAA16, NASP, NCAPD3, NCAPG, NEDD1, NEK7, NELL1, NELL2, NEURL1B, NHLRC3, NKX3-1, NLGN4X, NLGN4Y, NLRC4, NME2, NOS1, NOX4, NPAS2, NPFFR1, NPIPA3, NPIPB12, NPIPB5, NPRL3, NR2C2, NR2F1, NR3C2, NRAS, NRGN, NSMAF, NTM, NTN1, NTN3, NTRK2, NTRK3, NUAK1, NUF2, NUP210, NXPH2, NXT2, OASL, OAT, OLFM4, OLFML1, OLFML2B, OSBPL10, OSTM1, OTUD3, OTUD6B, OXGR1, PABPC4L, PACRGL, PADI2, PAK3, PARD3B, PARM1, PARN, PC, PCDH11X, PCDH11Y, PCDH17, PCDH18, PCDHA1, PCDHA6, PCDHB10, PCDHB11, PCDHB12, PCDHB14, PCDHB7, PCGF5, PCSK1, PCYOX1L, PDE4B, PDE6B, PDGFA, PDGFRA, PDGFRB, PDGFRL, PDLIM4, PDSS1, PDZRN3, PEAK1, PELI1, PER2, PGAP3, PGBD2, PGGHG, PGRMC1, PHEX, PHLDA1, PHTF2, PIBF1, PICALM, PID1, PIEZO1, PIEZO2, PIF1, PIGQ, PIK3C3, PKLR, PKN2, PLA2G7, PLCB1, PLCH1, PLEKHB1, PLEKHB2, PLEKHJ1, PLEKHS1, PLIN5, PLP1, PM20D2, PMP22, POC1B-GALNT4, POC5, POFUT2, POGLUT3, PPARGC1A, PPFIA1, PPM1K, PPP1R12C, PPP2CB, PRAMEF20, PRB1, PRB2, PRC1, PRDM1, PRDM15, PRICKLE1, PRICKLE2, PRKCA, PRND, PRNP, PROX1, PRP4K, PRR11, PRR16, PRSS12, PRSS33, PSIP1, PSMA5, PSTPIP2, PTGFR, PWWP2A, PYGM, QPCTL, QRICH2, R3HDML, RAB11FIP4, RAB14, RAB15, RAB23, RAB3GAP1, RAB40B, RADX, RALBP1, RAP2A, RAPGEF5, RASGRP3, RASL11B, RASSF2, RAVER2, RBM43, RBM47, RBPMS2, RCBTB2, RCC2, RCN2, REV1, REV3L, RFK, RFX7, RGCC, RGL1, RGMA, RGS16, RGS3, RHBDD2, RHOBTB1, RHOJ, RIF1, RMDN2, RNF130, RNF14, RNF150, RNF182, RNF217, RNF43, RNFT1, RNFT2, ROR1, RORB, RPS6KA2, RPS6KL1, RSRP1, RTN1, RTN4RL2, RTTN, RUMY1, S100A16, S1PR3, SACM1L, SALL1, SAP25, SAPCD2, SAXO6, SCAF11, SCGB3A2, SCN1B, SDC2, SECISBP2L, SELENON, SEMA3C, SEMA3D, SEMA3E, SEMA3F, SEMA3G, SEMA4D, SEMA4F, SEMA6A, SEMA6B, SENP2, SENP7, SEPTIN8, SERPINA3, SERPINE2, SERTAD2, SESN3, SFRP1, SFT2D2, SFXN2, SGCE, SGK1, SGK3, SGO2, SGPP1, SH3BP5, SH3GL2, SHISA2, SHISA3, SHISA9, SHLD2, SHOX, SHROOM2, SIK1, SKIL, SLAIN1, SLC12A6, SLC14A1, SLC19A2, SLC1A3, SLC20A1, SLC25A25, SLC25A36, SLC25A48, SLC2A12, SLC2A13, SLC32A1, SLC35A5, SLC35D4, SLC36A4, SLC37A3, SLC38A3, SLC39A6, SLC4A8, SLC5A3, SLC6A8, SLC71A2, SLC9D1, SLCO2A1, SLF2, SLIT2, SLITRK3, SLITRK6, SLX4, SMC2, SMCO4, SMOC1, SNAI3, SNCAIP, SNX10, SNX4, SOBP, SORBS2, SORCS1, SORT1, SOSTDC1, SOX13, SOX2, SOX5, SOX6, SOX8, SP4, SPDYC, SPEF2, SPMIP1, SQSTM1, SREK1, SRPX, SSPN, SSTR2, ST3GAL5, ST8SIA1, STAMBP, STARD9, STC1, STIP1, STK3, STK40, STPG2, STXBP3, SULF1, SUMF1, SUMO2, SUN2, SVIL, SYNE2, SYNPO2L, SYPL1, SYT12, SYT16, SYTL2, TAFA5, TAGLN, TARM1, TBC1D4, TBPL1, TBX3, TCAIM, TCF4, TDRD6, TEAD1, TECPR1, TEF, TEKT4, TESK2, TEX19, TEX9, TFEB, TGFBR1, TGM2, THBS1, THYN1, TIAM2, TIGD2, TIMP2, TIMP3, TIPE1, TIPIN, TK2, TKFC, TLCD4, TLE4, TLE6, TLX2, TM7SF2, TMED1, TMED7, TMEM143, TMEM144, TMEM170B, TMEM178B, TMEM234, TMEM35B, TMEM41A, TMEM45A, TMEM68, TMEM86B, TMPRSS2, TMT1B, TMX4, TNFAIP6, TNFRSF11B, TNFRSF21, TNRC18, TNS3, TP53INP1, TPPP, TPST1, TRABD2B, TREH, TRIB2, TRIL, TRIM28, TRIM49D1, TRIM49D2, TRIM66, TRIP13, TRIQK, TRPS1, TRPV4, TSC22D1, TSNAXIP1, TSPAN13, TSPAN7, TSPYL4, TSPYL5, TSSK1B, TTC17, TTYH1, TTYH3, TUSC1, TUSC3, TUT4, TXNDC15, TXNDC16, UBAC2, UBALD2, UBE2D1, UBQLN4, UBR7, UBXN4, UGGT2, UGT8, UMODL1, UNC80, UNK, UNKL, UPK1A, USF2, USP22, USP47, UTS2, UXS1, VAMP1, VAMP7, VANGL2, VASH1, VCAN, VGLL2, VPS9D1, VTA1, VWA3A, VWA5B2, WDFY4, WDR76, WNT11, WNT5B, WSB2, XDH, XYLT1, XYLT2, YOD1, ZBTB14, ZC3H13, ZDHHC11B, ZDHHC12, ZDHHC23, ZFC3H1, ZFP2, ZFP30, ZFP36L1, ZFP69, ZFP69B, ZFP82, ZFP91, ZKSCAN1, ZMYM1, ZNF100, ZNF112, ZNF135, ZNF233, ZNF25, ZNF260, ZNF283, ZNF329, ZNF404, ZNF420, ZNF430, ZNF503, ZNF519, ZNF527, ZNF528, ZNF532, ZNF544, ZNF566, ZNF568, ZNF569, ZNF585A, ZNF606, ZNF611, ZNF667, ZNF70, ZNF701, ZNF718, ZNF736, ZNF790, ZNF829, ZNF83, ZNF837, ZNF84, ZNF85, ZNF850, ZNF853, ZNF860, ZSCAN18, ZSCAN5A, ZXDA, ZXDB, ZZZ3
Column: elife-86669-supp4.xlsx-down_in_siTRIM28-Unnamed_1

Genes (202): ABCC9, ACTL8, AGT, AJUBA, ALOXE3, ANKRD13B, APOL1, APOL6, ARL14, ATF5, BATF2, BBC3, BCL2L1, BEX1, BNIP3, BPHL, C3, CARS2, CCDC148, CCDC159, CCN5, CCRL2, CD163L1, CD300E, CD33, CDA, CDKN1A, CES3, CFAP251, CFAP58, CGB1, CGB2, CGB5, CGB7, CGB8, CHAC1, CHST4, CKM, CKMT1A, CKMT1B, CLCNKB, CLDN1, CLEC4M, CLIC3, CNN1, CNTNAP1, COL17A1, CPA4, CPLX1, CRAT, CREB3L1, CSRP3, CSTA, DCDC2C, DGKI, DOCK3, DPF3, DUSP1, DUSP8, DYSF, EFNA5, EFR3B, EIF4EBP1, EPHA1, FCMR, FGF5, FJX1, FLG, FLNC, FOLR1, GALNT18, GBP3, GDAP1L1, GDF15, GLP2R, GNGT2, GPER1, GPR87, GULP1, HCN4, HEY1, HKDC1, HOXB9, HRNR, HSPB7, HSPG2, HTR3A, IL15RA, IL24, IL32, INHBE, INPP5D, IVL, JPH2, KATNBL1, KCNB1, KCNC1, KCNH4, KRT34, KRT80, KRT81, KRTAP2-1, KRTAP2-2, KRTAP2-3, KRTAP2-4, LAMA5, LETM2, LRRC8E, LTF, MAP2K3, MAP3K14, MARCHF4, MARCO, MB21D2, MCEMP1, MED12L, MISP, MLC1, MMP11, MMP9, MOCOS, MSLN, MYC, MYCT1, MYO7B, MYOM3, NAV2, NCF2, NEK10, NFKBIA, NID1, NIPAL4, NLRP5, NMRK2, NOS3, NPPB, NRG3, OSCAR, OTUB1, PAPPA, PDLIM1, PGCKA1, PIK3C2B, PLA2G4C, PLAC8, PLAGL1, PPM1L, PROM2, PRR5L, PRSS8, PSG11, PSG3, PSG4, PSG9, PTPRN, RAB11FIP5, RBFOX3, RFPL4A, RFPL4AL1, RIPOR2, ROS1, SCML1, SDC4, SFMBT2, SGSH, SH3D19, SH3RF2, SIGLEC5, SLAMF7, SLC12A8, SLC18A3, SLC1A4, SLC22A5, SLC46A1, SMPDL3B, SP6, SPANXD, SPX, ST6GALNAC4, STPG4, SYNE1, SYTL3, TAPBPL, TEX29, TGM1, TMC8, TMEM229B, TMEM71, TNFAIP1, TNFRSF1B, TPK1, TRIM29, TRIM58, TUBB2A, UBA7, UNC13D, VGLL3, VTN, WEE1, WNT7B, WSCD1, ZAN
Column: elife-86669-supp4.xlsx-overlap_DEgenes-The_overlaps_between_DE_genes_between_siZMYM2_and_either_siADNP_or_siTRIM28_gene_lists_in_the_preceding_sheets

Genes (255): A2M, AARD, AASS, ABCB9, ACBD7, ACSS1, ADAMTS16, AFF2, AFF3, ALDH1L1, AMN1, ANGPT1, APOD, ARHGAP28, ARHGEF3, ARL5A, BHLHE41, BICC1, C11orf96, C5orf46, C6orf15, CA8, CACNA1G, CASP14, CAVIN2, CCDC179, CCDC183, CCDC82, CCL24, CCR1, CD200, CD34, CD96, CDH11, CDK15, CENPF, CLCN2, CMKLR1, COL14A1, COL22A1, COL6A3, COLEC12, CPEB4, CPED1, CRACDL, CRYBA4, CRYBB1, CSGALNACT1, CTLA4, CXCL14, CYS1, DHFR2, DIP2C, DIRAS3, DNMT3L, DPY19L1, DRD1, DUSP15, DYNC1I1, EBF1, EGR2, EML5, EMP1, ENC1, ENDOD1, EPHB3, F13A1, FABP7, FAM135B, FAM8A1, FBXO32, FGFR4, FMN1, FMNL2, FN1, FRA10AC1, GABRR1, GASK1B, GJA1, GJA5, GLRX, GLS, GMPR, GOLGA8M, GPM6B, GPR137C, GPR55, GSN, GTPBP1, GYPB, H2AC18, H2AC19, HAPLN1, HAS2, HERC3, HEXB, HHIP, HMGN5, HOOK3, HOXA3, IFIT1, IFT80, IGFBP2, IGFBP5, IGFL4, IGSF10, IGSF11, IL17D, IL17RD, INSIG2, IREB2, ITGA11, ITGA8, ITGB1, ITGB3, ITGB8, JAM2, KANK4, KCNK10, KHDRBS3, KIAA1210, KIF5C, KLHL2, KLHL8, KLRC4-KLRK1, KLRK1, KRT14, LAMA3, LAMA4, LEF1, LEFTY1, LMCD1, LPL, LRIG3, MAOB, MBNL3, MEF2A, MFSD2A, MGP, MIA, MMP13, MUC15, MYOCD, NELL1, NLGN4X, NPAS2, NPFFR1, NR2F1, NR3C2, NTRK2, NTRK3, NUF2, OASL, OLFM4, OLFML2B, OSBPL10, PARM1, PCDHB14, PDE4B, PDGFRA, PELI1, PHEX, PHLDA1, PICALM, PID1, PKN2, PLA2G7, PLCB1, PLCH1, PLEKHB1, PLEKHS1, PLP1, PMP22, PPARGC1A, PRB1, PRB2, PRDM1, PRICKLE1, PRKCA, PRND, PRNP, PROX1, PRR16, PRSS33, PSTPIP2, R3HDML, RAB11FIP4, RASL11B, RGCC, RGMA, RGS16, RHOJ, RMDN2, RNF217, RNF43, ROR1, RORB, RPS6KA2, RTN1, S1PR3, SEMA3C, SEMA3E, SEMA3G, SESN3, SGK1, SHISA2, SHROOM2, SIK1, SLC14A1, SLC25A48, SLCO2A1, SLITRK3, SLITRK6, SMOC1, SORBS2, SOSTDC1, SOX13, SOX2, SOX5, SOX6, SSTR2, STC1, SULF1, SVIL, SYNPO2L, SYT12, SYTL2, TAFA5, TBX3, TCF4, TESK2, TEX9, TFEB, THBS1, TIPIN, TMEM170B, TMEM45A, TMPRSS2, TMT1B, TNFAIP6, TNFRSF11B, TNFRSF21, TRABD2B, TRIB2, TRPS1, TSC22D1, TTYH1, UBE2D1, UMODL1, VCAN, VGLL2, VWA5B2, WNT11, ZDHHC11B, ZNF860
Column: elife-86669-supp4.xlsx-overlap_DEgenes-Unnamed_1

Genes (64): ACTA2, AGT, ANO2, APOL1, ATOH8, BEST3, CCN5, CCRL2, CD163L1, CDKN1A, CFAP251, CFAP58, CPA4, CSRP3, DDAH1, DOCK3, ELAPOR1, F5, FAS, FOLR1, GDF15, GPER1, GPR137B, GULP1, HTR3A, INPP5D, IVL, KATNBL1, KCNB1, KCNH4, LAMP3, LRRC32, MARCO, MLC1, MOB3B, MYCT1, MYO7B, MYOZ2, NEK10, NID1, NPPB, PEAR1, PLAC8, PPP1R1C, PSG5, PTPRR, RFPL4A, RFPL4AL1, SCML1, SERPINE1, SGSH, SLC18A3, SPNS2, SYNE1, TAPBPL, TGM1, TMC8, TMEM71, TPK1, TRIM29, TRIM58, UBA7, VGLL3, WEE1
Column: elife-86669-supp4.xlsx-overlap_DEgenes-Unnamed_2

Genes (90): AFF2, ARL4C, BEAN1, C11orf96, CA8, CDH11, CDK15, CNTN1, COL14A1, COLEC12, CORO1A, CSGALNACT1, CTLA4, CYS1, DPYSL3, DYNC1I1, ENC1, F13A1, FAM131B, FMN1, FMNL2, FOLH1, FXYD6, GALNT15, GASK1A, GASK1B, GLS, GPM6B, HAS2, HERC3, HHIP, IFI44L, IGFBP5, ITGA11, KANK4, KCNK10, KHDRBS3, KRT16, LEMD1, LSAMP, MDGA1, MFSD2A, MYOCD, NELL1, NKD1, NLGN4X, NR3C2, NRP1, NTRK2, NTRK3, OASL, OLFML2B, PCDHB14, PELI1, PID1, PKDCC, PLEKHG1, PLXNA4, PMP22, PRICKLE1, PRND, PRR16, PRSS33, RASL11B, RGMA, RNF217, RORB, RPS6KA2, RUNX1, SCN3A, SEMA3A, SGK1, SLC14A1, SLC25A48, SLITRK6, SORBS2, SOSTDC1, SPRY4, SSTR2, SULF1, TAFA5, TBX3, THBS1, TMEM200A, TNFAIP6, TOX, TRIB2, UNC5C, VGLL2, WNT11
Column: elife-86669-supp4.xlsx-overlap_DEgenes-Unnamed_3

Genes (561): ABLIM1, ACTB, ACTBL2, ACTC1, ACTN1, ACTR1B, ADNP, ADNP2, AHCY, AHNAK, ALB, ALDH18A1, ALDOA, ALYREF, ANLN, ANP32A, ANXA1, ANXA2, API5, APOC3, ARGLU1, ARIH1, ATP5F1A, ATP6V1A, BAG2, BCLAF1, BEND3, BLM, BMS1, BUB3, C19orf47, CAP2, CAPZA1, CAPZB, CAV1, CAVIN1, CBX1, CBX3, CBX5, CCAR2, CCDC87, CCT3, CCT4, CCT5, CCT6A, CCT8, CDK1, CEP128, CEP131, CFAP206, CFL1, CHAMP1, CHD4, CHORDC1, CHTOP, CIT, CKAP5, CLIC1, CLTC, CLUH, CNN3, COL1A1, COPB2, CPNE3, CPSF1, CPSF7, CTTN, DARS1, DDX1, DDX17, DDX18, DDX21, DDX27, DDX39A, DDX39B, DDX3X, DDX47, DDX5, DHRS2, DHX15, DHX9, DNAJA1, DNAJC9, DNMT1, DNTTIP2, DPY19L1, DPYSL2, DUSP3, DYNLL1, DYNLL2, EBNA1BP2, EEF1A1, EEF1D, EEF1G, EEF2, EFTUD2, EHMT2, EIF2S1, EIF2S3, EIF3A, EIF3B, EIF3C, EIF3D, EIF3I, EIF3L, EIF4A1, EIF4A3, EIF4B, EIF5A, EIF6, ELAVL1, ENO1, EPRS1, ERH, EWSR1, EXOSC9, EZR, FAM50A, FASN, FBL, FEN1, FKBP4, FLNA, FLNB, FLNC, FN1, FSCN1, FTSJ3, FUBP1, FUS, FXR1, FYTTD1, G3BP1, GAPDH, GDI2, GIGYF2, GINS3, GMPS, GSN, GTF2B, GTF2I, GTF2IRD1, GTF3C1, GTF3C2, GTF3C3, GTF3C4, GTF3C5, H1-0, H1-1, H1-4, H2AC11, H2AZ1, H2BC15, H2BC3, H3C1, H4C1, HADHB, HBA1, HBB, HCFC1, HDAC1, HDAC2, HMCES, HMGB1, HMGB2, HNRNPA0, HNRNPA1, HNRNPA2B1, HNRNPA3, HNRNPAB, HNRNPC, HNRNPD, HNRNPDL, HNRNPF, HNRNPH1, HNRNPH3, HNRNPK, HNRNPL, HNRNPLL, HNRNPM, HNRNPR, HNRNPU, HNRNPUL1, HP1BP3, HSP90AA1, HSP90AB1, HSPA1A, HSPA8, HSPB1, HSPD1, IARS1, ILF3, IMP4, IMPDH2, KDM1A, KHDRBS1, KHSRP, KIF11, KIF1B, KIF20A, KIF23, KIF2C, KIF4A, KMT5A, KPNA2, KRT1, KRT10, KRT14, KRT16, KRT17, KRT18, KRT2, KRT5, KRT6C, KRT8, KRT9, L3MBTL2, LASP1, LDHA, LDHB, LIMA1, LIN54, LIN9, LMNA, LMNB1, LMNB2, LRRC59, LSM12, LUC7L2, MACROH2A1, MAGEA4, MAGOH, MAP4, MAT2A, MATR3, MCM2, MCM3, MCM5, MCM6, MCM7, MED23, MGA, MKI67, MLF2, MMP3, MNAT1, MRTO4, MSH6, MSN, MTA2, MTHFD1, MVP, MYBL2, MYH10, MYH9, MYL12B, MYL6, MYO5B, NACA, NAP1L1, NAT10, NAV3, NCBP3, NCOA4, NELFE, NES, NF2, NIFK, NOL6, NOLC1, NONO, NOP2, NOP56, NOP58, NOSIP, NPM1, NT5C2, NUCLEOLIN, NUMA1, NXF1, ODF2, ODR4, PA2G4, PABPC1, PABPN1, PAICS, PALLD, PARP1, PCBP1, PCNA, PDCD11, PDLIM4, PDLIM7, PFKFB3, PFN1, PGAP1, PGD, PGK1, PHB2, PIAS2, PIAS3, PITPNB, PKM, PLEC, POGZ, POLDIP3, POLR2B, POLR2G, POR, PPIA, PPIL1, PPIL4, PPM1B, PPP1CC, PRDX1, PRDX2, PRKDC, PRMT1, PRPF19, PRPF40A, PRPF8, PSMA4, PSMA7, PSME3IP1, PSPC1, PTBP1, PURB, RAB11B, RAB15, RAB7A, RACGAP1, RACK1, RALY, RAN, RARS1, RBBP7, RBM10, RBM14, RBM22, RBM26, RBM28, RBM39, RBM4, RBM8A, RBMX, RCC1, RCOR1, RCOR2, RCOR3, RECQL, REST, RNF20, RNH1, RNMT, RNPS1, RPA1, RPF2, RPL10, RPL10A, RPL11, RPL12, RPL13, RPL13A, RPL14, RPL15, RPL17, RPL18, RPL18A, RPL19, RPL21, RPL22, RPL23A, RPL24, RPL26, RPL27, RPL27A, RPL28, RPL29, RPL3, RPL30, RPL31, RPL32, RPL34, RPL35, RPL35A, RPL36, RPL36A, RPL37A, RPL38, RPL4, RPL5, RPL6, RPL7, RPL7A, RPL8, RPL9, RPS11, RPS12, RPS13, RPS14, RPS15A, RPS16, RPS18, RPS19, RPS2, RPS21, RPS23, RPS24, RPS25, RPS26, RPS27A, RPS28, RPS3, RPS3A, RPS4X, RPS6, RPS7, RPS8, RPS9, RPSA, RRP9, RSL1D1, RTCB, RTF1, RUVBL2, SAFB, SARNP, SART1, SCYL2, SEPTIN7, SEPTIN8, SEPTIN9, SERBP1, SETSIP, SF3B2, SF3B3, SFPQ, SLTM, SMC1A, SMC3, SMCHD1, SND1, SNRNP200, SNRNP70, SNRPD1, SNRPD3, SNRPE, SNRPN, SNW1, SPIN1, SPIN2A, SPIN3, SPIN4, SPINDOC, SPTBN1, SRP72, SRRM2, SRSF1, SRSF2, SRSF3, SRSF5, SRSF7, SRSF9, SSRP1, STAT3, STK38, STK38L, STRAP, SUB1, SUMO1, SUMO2, SUMO3, SUPT16H, SUPT5H, SUPT6H, SUPV3L1, SYNCRIP, SYNE1, TAF4, TAGLN2, TARDBP, TBCB, TBL1XR1, TBL3, TCEA1, TCOF1, TCP1, TGM2, THBS1, THRAP3, TLN1, TMPO, TOP1, TOP2A, TOP2B, TPI1, TPM3, TPR, TPX2, TRA2B, TRIM21, TRIM24, TRIM28, TRIM33, TRMT1, TSLIG3B, TSR1, TUBA1B, TUBB, TUBB3, TUBB4B, TUBB6, TWF1, TXNDC17, UBE2I, UBQLN4, UFD1, UHRF1, USP5, USP7, UTP18, VIM, WDHD1, WDR1, WIZ, XRCC5, XRCC6, YBX1, YTHDC1, YTHDF2, YWHAB, YWHAZ, ZBTB1, ZBTB21, ZBTB5, ZBTB9, ZC3H11A, ZC3H14, ZFC3H1, ZKSCAN1, ZKSCAN8, ZMYM2, ZMYM3, ZMYM4, ZNF174, ZNF185, ZNF202, ZNF24, ZNF280C, ZNF280D, ZNF316, ZNF326, ZNF384, ZNF397, ZNF446, ZNF462, ZNF638, ZNF644, ZSCAN5A, ZSWIM9, ZYX
Column: elife-86669-supp3.xlsx-A-All_data-Unnamed_3
Caption: identified 27 proteins in all three experiments with an average of >4 spectral counts (**Supplementary file 3**)  RIME analysis of the ZMYM2 interactome

Genes (61): ADNP, ADNP2, AHNAK, ALB, ALYREF, ANXA2, BEND3, CBX1, CBX3, CHD4, CLTC, DDX21, DDX39B, EIF4A3, FASN, FBL, FLNC, GAPDH, GTF2I, GTF3C1, GTF3C2, GTF3C3, GTF3C4, H1-0, H3C1, HDAC2, HMGB1, HNRNPA3, HNRNPC, HNRNPL, HNRNPR, HSPB1, KDM1A, LMNA, LMNB1, MAP4, MCM7, MSN, MYH9, NOP2, PARP1, PLEC, POGZ, PPIA, RALY, RBM14, RBMX, RCOR1, RCOR3, RECQL, SRRM2, SUMO1, SUMO2, SUMO3, TOP2A, TRIM28, XRCC6, ZBTB21, ZMYM2, ZMYM3, ZMYM4
Column: elife-86669-supp3.xlsx-B-filtered-Unnamed_2
Caption: identified 27 proteins in all three experiments with an average of >4 spectral counts (**Supplementary file 3**)  RIME analysis of the ZMYM2 interactome

Genes (28): ADNP, ADNP2, ANXA2, BEND3, CBX1, CHD4, GTF2I, GTF3C1, GTF3C2, GTF3C3, GTF3C4, HDAC2, HMGB1, KDM1A, MCM7, POGZ, RCOR1, RCOR3, RECQL, SRRM2, SUMO1, SUMO2, SUMO3, TRIM28, ZBTB21, ZMYM2, ZMYM3, ZMYM4
Column: elife-86669-supp3.xlsx-C-filtered-Unnamed_2
Caption: identified 27 proteins in all three experiments with an average of >4 spectral counts (**Supplementary file 3**)  RIME analysis of the ZMYM2 interactome

Paper: PMC10629813 (part 3 of 3)
